Paper: PMC11036759
Gene lists read by software from the paper's tables and supplementary files (Rummagene). Names were converted to human gene symbols, whatever the organism studied; row order is not kept.

Column: 13046_2024_3049_MOESM1_ESM.pdf-30-GENE
Genes (7): EIF2A, EIF3L, EIF3C, EIF2AK2, EIF3D, EIF4G1, EIF4G2
